Source: Rummagene, which extracts columns of genes from supplementary tables. Genes are given as human symbols even where the study used another organism, and not in the table's order.

Genes (10): CDKN2A, AR, CTNNB1, BRCA1, ESR1, PIK3CA, BRCA2, FGFR2, ERBB3, TP53
Column: ijms-24-02300.nxml--Cancer
Caption: P3 and P5. Two breast cancer patients (P8 and P16) had the BRCA1 mutation (**Table 6**)  Genomic expression of seven patientsEndometrial Endometrioid CarcinomaTP53PIK3CAESR1P5ARP11P14CTNNB1P10Endocervical adenocarcinomaP18FGFR2Breast cancerERBB3BRCA2BRCA1P16

Paper: PMC9916469
